Gene lists read by software from the paper's tables and supplementary files (Rummagene). Names were converted to human gene symbols, whatever the organism studied; row order is not kept.

Genes (2011): INTS8 ZFP37 CTNND1 CHD1L RBM39 PTBP2 SLC25A5 PPP2R1A TGM1 FGFR2 MAPRE2 PBRM1 KRT10 GANAB AMY1B GLUD2 SLC25A4 RAB1B SMAD3 CPSF7 YARS1 PPIH TSLIG3B AAAS SNRNP40 KIF23 ZBTB11 AHCTF1 XRCC6 TADA2B H4C14 RPL14 H1-3 GTPBP6 ZNF281 MRPS12 NUP43 PRDX4 NUCLEOLIN RPL11 GLUD1 PPIL2 S100A9 PGAM5 RABL3 SDF2L1 H2AC20 MGME1 NKRF DDX52 AHCY AP2B1 CENPV NOM1 TOP2A CSNK1E RPL21 NGDN KIF20B BUD23 HPRT1 KPNA3 FILIP1L TRIP12 SFN EBF1 XRCC5 GTF3C5 SMARCAD1 CALML5 MAGED1 PRPF6 WDR36 LOC102724334 MRM2 ANKRD30B RPS21 GUCA1C HNRNPH3 EIF5A2 RSBN1L H3C11 WIZ MAP4K5 RPS16 LLPH DNAJC9 MPHOSPH10 MTHFD1L AGK MED17 MACF1 ABCF3 RAC3 ELAVL1 POLR1A MYO1B KMT2A CSTF3 MAD2L2 BAG2 SFSWAP GLI3 SCAF11 ZCCHC8 NOP14 NDUFS3 ATP5F1B STK10 SPATA31A5 BUD13 HOXD13 H2AZ1 ALKBH2 KRT4 ZC3H11A ZC3H15 CWF19L2 ERH CPSF1 DARS1 TRMT112 BOD1L1 C8orf33 SBSN COXFA4 ZNF667 CNP LSM6 MED16 GULP1 TNR RPL17 SERPINB3 TAOK3 FAF1 TOR1AIP1 KRT6A LOC100653049 POLR1C DUSP11 FLG2 DIDO1 PRDX6 PTPRU URB1 GNAI1 TUBB3 YWHAB TIMM23 RPL6 SSRP1 SRPRA TUBB2B MYO10 UTP18 THOC2 NR2F2 ANXA2 SHPRH DDX42 ZNF691 MCM6 BMI1 C4B_2 IBA57 MAT2A CAMK2G HBD DCTN5 QKI ACTG1 DNAJB6 NCOA3 MYO15A BOP1 TSPY2 ZNF329 UBL5 PRP4K ABRAXAS1 RAP1B MAK16 EBF3 SERPINA3 MSH3 H4C2 SPTLC1 XPO1 THAP11 RSU1 H3-5 RIOX1 PDCD11 ZXDC RMP64 HNRNPD SCAF4 TASOR RBBP6 TAF12 ACTA2 NIP7 DDX21 ZNF638 TMEM209 RPN1 FEN1 ZNF564 TRIM21 SIN3A SRP68 LRRC40 PWP1 HSD17B7 CBX2 CHEK1 PSMA8 ATAD3A ACTC1 KCNMB2 RGPD8 TUBB8 KDM5A MAP9 MTREX TUBA4B UTP11 DST BABAM2 SENP2 TM4SF4 HNRNPLL ZNF512 FIP1L1 PCLAF ACTA1 METTL13 ARGLU1 KRT78 RPS10 RRP12 EEF2 BAZ2A AMZ2 MACROH2A1 BCOR EIF6 RPRD1B ADGRA3 MACROD1 CAD RFC3 MPG WDR48 AZGP1 CCT7 USP10 GPATCH1 DCAF7 SMAD9 GTF2H5 TAF1B VPS72 SNRNP200 NCAPG2 KIF2C TMEM117 WAPL PKM TUBA1A POLR2H PPAN ERI1 GTF2I PDHB RPL9 HSPA8 ACTR1A ORC4 NDUFA9 RAB10 MYL12A PSMA7 EIF4A3 GTF3C2 H2AC21 ATP5F1C PARVB MSH5 KRT33A HRNR MAGOHB SLC4A4 CPSF4 ZNF593 BRPF3 LSG1 DHX37 ILF2 DLGAP5 TASOR2 LUC7L PCBP2 MRPL15 MDH2 C11orf98 SPEF2 KRT5 VIM HSP90AA1 H2BC14 RAD51 TPR SDAD1 UPF1 PCID2 SF1 UTP4 STOML2 CBLN1 RGPD6 KRAS SNRPN NSUN5 BRD7 ORC5 H2BC5 WDR6 NPM1 GNL3 MTHFD2 NACA2 ATP5PO PRPS1 MORF4L1 WDR46 CPNE3 AKAP17A PALMD RPSA2 SMARCA5 CLK1 INTS1 SCML2 LAS1L HELLS RPS17 H3-4 TGM3 PRKDC PSMA5 TSR3 MDC1 FLYWCH2 IGLL5 ADNP TAF15 TRA2B NUP54 CBLL1 RPS27 PRR12 SMC6 ANAPC10 RPL36A GATA3 H3C15 MCM8 RAB38 KIF18A TRMT10C A2M HNRNPC ADD3 MRPL10 CUL1 EIF2D TRIM23 HBA2 NKIRAS2 MBD1 MAP4 CHD4 ZC3H14 RAB29 WNK2 RAB32 H2AC18 RPL30 NUSAP1 SF3A2 NKX2-5 SKP1 HS1BP3 MRPL14 EXOSC10 ZNF446 HNRNPUL1 ZFP64 CNTNAP4 NUP85 INTS10 RPL19 DDX23 RACK1 TTK EPB41L2 ARHGEF2 CSK SRSF10 GNAT2 UBA52 TSPY10 FAM76A WDR82 MYL12B LOC110384692 CMTR1 ZNF275 YIPF5 FABP5 RAB5A DSC1 PITX2 DNAJA4 PLPBP RHOC NPM3 KRR1 RPL35 BTAF1 ZBED6 KRT19 SRSF4 DHX15 NUP214 RBX1 DLK1 SMNDC1 KNL1 RBM17 LENG8 TUBG1 RAB5C MYL2 MYH9 H3C12 DDX49 TUBGCP2 WDPCP GPATCH4 SMTN KPNA7 RAB1A DCD FASN ZNF668 CCT3 BAZ1A WDR3 TPX2 ECPAS ZNF664 SLC25A22 H2BC11 BRAP GNAT1 RGPD5 ZC3HAV1L CKAP2 H2BC17 RDX RFLNB ADGRF3 HSPA9 SMC1A UFM1 DLL1 EXOSC3 ING2 PPP2CA ZBTB33 TAF6 RBM22 RPS13 RBAK POLR2L CTBP2 SMIM23 RRP15 H1-6 SNRPC CCDC137 SMC3 DDX47 PSMD3 RSL1D1 NRAS PELO E4F1 XDH AFMID ZNF579 STX5 NAA30 ZKSCAN8 VILL TRIP13 SPATA31A3 EHMT1 PRPF3 LYAR PRDM10 DDX1 RPRD1A RIF1 TRMU PSMB1 TTPAL SURF6 CHD8 ALYREF GATAD1 THOC1 FHL1 MELK HP1BP3 LSM7 RPS14 SPATA31A7 H1-10 PRPF4 HNRNPCL1 RBM4B ZNF384 H3C1 DNAJA1 POLR1B GTF2H1 H2BC12 HAS1 IMP3 PHF2 SMARCB1 GNA13 BCAS2 RPS26 MAP7D1 GTPBP4 RPL10A RBM27 RPF1 TMA16 SDF2 THOC5 SEC24C EIF5AL1 UQCRC1 AATF TRPC1 ZNF195 INTS3 FXR1 CDK13 PRPF40A BARD1 YLPM1 KRT31 XRCC1 KRT23 ACTL6A TBL3 RFC2 SNRPA1 H2AC12 CKAP5 TAF2 ARPC3 DEF6 PSMA3 RAN ENO1 LARP4 HNRNPCL3 TENM3 ZIM3 HNRNPA1 PUM3 BLK SP1 ZNF362 HOXA9 RPS15A MYL9 DYNLT1 MAP4K4 PCMT1 ELOF1 ZNF598 FTSJ3 NCAPD3 RRAS NUP50 PCNA H2AC11 ORC2 RBPJ RALYL NSD2 ZNF174 TAF10 RPS20 TFIP11 H2AC16 HBE1 KDM5B ZNF207 APBB1IP TIMM50 USP7 KDM5D GET4 KIF20A SUV39H1 PHB2 TOPBP1 TPTEP2-CSNK1E MARK4 RRAS2 KRT14 MYH10 YWHAG TIMM23B SNU13 H2BC18 GATAD2B SGPL1 DDX51 FCF1 SLC25A6 GTPBP10 NOP2 RANBP2 SNW1 HOXC4 HNRNPF SP2 DNMT1 SMC1B GGCT MTA1 HOXB7 LSM3 CDC40 ALDOC TCERG1 SGO1 SLC39A4 ZNF276 TCP1 EWSR1 CMAS SMARCA4 ZMYND8 PPIA AP2A2 TAF4 MYL6 FLOT1 RPLP0 CSRP2 CDK19 RPL32 HSP90AB1 LUC7L2 TXN BRCC3 HBG2 KLF12 HNRNPA0 PKP2 PNN H4C15 KPNA1 ERCC3 PRR11 GATA4 PSMD4 POLR1F RPL13A INO80 DDX54 CACYBP MARK2 CFAP57 SNRPG DDX5 CUL4B STAG2 CCDC71L BRIX1 GNA12 H2BC9 PTBP1 PSMB4 PRPF31 AP3M1 SLC25A20 EEF1G KNOP1 DRC10 TOP1 NSA2 SERBP1 CCNB1 CCNC CDK12 CHERP EEF1D WDR18 AFG3L2 RBBP7 ARID1B NUP107 TUBG2 GSTK1 PRSS33 LAMB3 MBD3 KAT8 TRIM56 VAPA KRT37 SERPINB4 EXOC2 SRRM1 NOLC1 ILK INTS13 DSP NAA40 RPS8 TAF9B KHDRBS1 ZNF48 KRT16 COQ8A ANKRD23 ISG20L2 RRP1 NAT14 HSD17B4 SYNCRIP ZCCHC4 CDK20 RHOG DPF2 HSPA6 DYNLL1 RBPMS2 AQR ENO3 HOXB6 MED1 DNMT3B AURKB PYCR2 ZBTB10 RPS24 UBE2D2 UBE2S HMGN1 KRT80 NDUFA5 VEZF1 RNF40 RPL36AL PPP1CC MSH2 GATA6 EIF1 ZNF444 HBB MT-CO2 PPP2CB RBM8A DDX3X MEAF6 ABCE1 SNRPB TSPYL1 SUCLG1 RCC1 RPS12 SMPD4 VDAC3 H3-3B BCLAF1 SART1 KRT34 DHX8 SMC4 COL6A5 THRAP3 NUP62 METTL16 HNRNPCL4 LIMS1 BUD31 TBL2 DDX46 LCOR HDAC2 MECP2 ZMYM2 RBBP4 CGGBP1 CTCF H4C13 SAP18 XRN2 PCBP1 LBR PNO1 DCAF13 MEPCE LRWD1 NAMPT MBNL1 NTHL1 RBM12 H3C4 SLIT2 ZNF143 SRPRB COX11 PRC1 KIF4A ZER1 GNL3L ANO4 RPA1 SRSF9 PLEC KRT2 CDIPT DHRS3 LOC102724594 SPEN THOC7 HSPA5 POLR2C ZFP2 SFXN1 CIZ1 HOXA5 SYNE2 NLE1 AKAP8L INTS12 RFC1 ACAT1 ADAR ZNF800 PKN2 ZNF318 NOL12 HMGXB4 ARL6IP4 HSDL2 ATP5MG KHSRP DDX56 ERLIN1 ZNF148 GOLGA6L2 UHRF1 ERAL1 NXF1 UTP14A ZNF580 LIG3 FBLL1 PIP NIPBL MRPS11 CCDC25 ESPL1 CILK1 SRP72 SATB1 WDR53 HIP1 TTF2 GNAL RAD21 AGPS MYO1C DDX31 POLDIP3 CDC42EP1 SRP9 SERPINB12 NUP98 PRDX2 MIS18BP1 EIF2AK2 APEX1 RAB5B TSPY1 RPL37 DYNLRB1 CDC20 CCNB2 OAT MRE11 CASP14 RSBN1 HNRNPK LCK HNRNPL RAB35 TXNDC11 CLK4 NOP16 OBSL1 DCAF4L1 RPL18A EXOSC4 MCPH1 H4C12 PLRG1 CDC5L FLYWCH1 NFIC NOP53 ARF3 CPSF2 CMSS1 ZSCAN2 CDX2 RBM4 EIF4A2 SENP3 KRT3 SRRT FAM186A MAZ CBX8 MNAT1 POLDIP2 ASF1A TOMM22 KPNA2 FRG1 ZFP1 LSM14B CENPVL1 RPL27A CSTA C1R GCC2 PLCB1 PAXIP1 SLC12A5 KIF22 MATR3 ING5 ZC3H8 ORC3 TRNT1 UTP6 RYR1 LRRC47 C1QA C2orf42 RAB8A GATAD2A NUP155 ZNF687 TAF8 NIFK AGTPBP1 EMG1 ILF3 BAP1 BASP1 EMD HSPB1 ACOT8 SFRP1 TUBA8 GCDH RGPD3 ZNF277 FMNL3 PRPF8 AKAP6 PPP1CB MDN1 NACC1 RPS9 ZNF706 UBE2O RPSA CXXC1 MICOS13 ZC3HAV1 C1orf35 OTOG DNMT3A WDR43 EHMT2 RPL5 SCFD1 SLC44A3 FBXO11 SLC25A13 ERCC6L GTSE1 OPA1 LYN FANCI CCNT1 NLRP14 DDB1 CALM1 UPF3B RPS23 PDS5B FGFR3 HIRA NDUFA10 RBM23 CDK1 FOXK2 SRPK2 EBF2 DHX16 PSIP1 SIPA1 MYNN CHMP1A ATP1A3 ACTG2 AP2M1 H4C4 HNRNPA3 SPATA31A1 POLR2A RPS18 HNRNPH1 PHB1 NXT1 KRT72 L3MBTL3 HNRNPH2 SYDE1 RRP36 MARK3 XIRP2 EIF2S1 SRSF7 RFC4 RBM25 ACTR3 EPC2 TMPO CDSN SRPK1 CCT4 ARF6 EEF1A1 CRYBG3 LYZ CENPVL3 CAPZA1 ABCF2 CDK2 VDAC1 C1QBP NACA SREK1 SNIP1 KRT13 DNTTIP2 ACTL6B HLA-A H2AC7 RBM15B UQCRC2 SNRNP70 KDM1A TNFAIP1 BUB1 GON4L FBXO28 H3C2 JUN MED14 DOT1L ZNF587B MAK RAC1 S100A7 ZC3H18 TOP3A ZNF200 RAB33B BLM RAD50 GAR1 SCYL1 WAC NSD3 STT3B CAMK2D POP1 BBX SNRPD2 GTF3C3 ZNF121 CPSF3 HOXA11 RBMX NKAP TUBB2A KDM1B CENPU TENT4B PLEKHO1 CDK11A AKAP8 HNRNPDL PRPF19 HDAC4 RPL34 NMD3 DDX50 SSR4 TRIM27 PELP1 H4C1 LMNB1 RPS3A HBG1 MAP1B CHAMP1 RGPD4 ZIC2 MAGT1 TRAP1 H2AZ2 POLD1 DPP9 KRT38 S100A7A ABCD3 SMARCC2 BAZ1B EEF1B2 EIF2B1 DNAJB11 H3C13 ANAPC7 LANCL1 LMNA CEBPZ H1-2 CHD3 CTPS1 TOE1 AUP1 YWHAZ HCFC1 CRNKL1 RPL7L1 RPL29 RPS4X USP48 SMARCC1 SARNP EXOSC2 NOP58 ESYT2 RAB15 CDK8 JUP GNAI2 PAPOLG KRT36 RPS5 NOVA1 ZNF787 NUDT16L1 RAB21 H3C3 CAPZB GNAO1 KLF4 TEX10 REPIN1 ATP2A2 H2AC13 GTF3C1 RACGAP1 BYSL PHC2 H2AC25 RTEL1 CP SF3B5 EPB41L4B YWHAQ YY2 VIRMA GNAS POLR2B PSPC1 GMPS RPL12 H4C16 RUVBL1 RPS15 RPS11 COX7A2 DENR ACIN1 H2BC12L WBP11 RAE1 PABPC1 KIF18B OBI1 DNAJC10 MASP1 MRPS22 HNRNPA2B1 SFPQ ERLIN2 SF3A3 FMR1 PARP1 ACTR1B BRD1 SLC25A10 NAT10 PZP PPM1E RPLP2 AP1M1 TP53 TUBB4B CTR9 FAM120AOS DEK RIOK2 WDR37 ZMYM4 SNRPD1 HMGA1 ZMAT2 MGA HSPA1B SLC25A12 IMP4 NSD1 NDUFS7 ZNF3 AEN CWC25 BLMH H3-3A H2AC4 GTF2H4 H2AC15 RPL7 GAPDH RPS28 SMC2 BRD9 UBTF ITCH SLU7 VDAC2 MCTS1 EMSY KDM2A HSPD1 PSMC1 RPS7 CACTIN SCAF1 ROCK1 KAT7 PPIL3 BUB3 GNAT3 SMAD2 SP9 SF3A1 CBX3 MAP2K6 MCM2 RPL39 SUGP2 DCUN1D5 PKP1 NOSIP CDC73 RANGAP1 ILKAP WDR74 SUZ12 MCM3AP PDK3 RPP38 TAF1C CCT2 RBM26 FYTTD1 POTEE MTCH2 U2SURP SMARCE1 U2AF1L4 TSR1 HNRNPA1L2 AMY1C SLC16A1 ALB MAPK1 MFAP1 RPL28 H2BC26 SENP1 BIRC5 NDST1 NUP88 H3C8 ZNF592 ALDOA SMARCD1 EXOSC7 POLD3 WDR75 H1-0 DMAP1 MAP2K3 NEK6 POLR1E RBM15 EPB41L5 LSM4 RNF220 CCT5 THYN1 KIF2A RTCA DDX28 SMARCA1 CNBP GTF3C4 SAFB NHP2 ZNF326 CNTROB H2AC6 NCBP1 KRT77 LRRC41 DYNC1I2 TBP DHCR7 PHF10 CLASP1 SMC5 MSL2 DIS3 PPIB FBL TAOK2 TFCP2 ACACA IQGAP3 ZKSCAN1 C4B PDLIM5 STK35 DNM1 YWHAH ZNF629 OGT PLCB3 RPS2 DDX39A XRN1 SPATA31A6 EHD4 RPL31 POLR1D ARID2 H2BC15 POM121 PMS2 MED19 CDK11B ATP1A1 RSL24D1 ARF1 DDX55 GNL2 TRAPPC5 KRT6B ZCCHC17 RPP30 EXOSC8 RPS27A SELENOH C4A CCAR1 TSPY8 MTA2 EIF5B GATD1 TRMT1L TMT1B PPM1D SPATA31C1 DDX10 PIK3R2 RPL27 RAP2B DCAF4 ZNF768 PHF5A NR2F1 RPL10 PNMA8A PABPN1 RECQL CHD7 TUBA1B SEC11A BTF3 SERPINH1 SUPT5H PRDX1 PSMD14 SSBP1 GTPBP1 MCM3 SRP14 H4C11 GATA2 ALDH18A1 RPL36 FAF2 NOL10 RPL7A DYNC1LI1 SF3B1 MSN RAB7A TARS2 IQGAP1 NTPCR CHD6 NOC4L FARSA PHF8 SLX9 ORC1 SRSF11 GTF2H2 SNRPE POLR2E MYL6B CPSF6 POLR1G H2AC19 LIMD2 ARG1 H4C6 NOL7 DDX17 NCAPD2 HSD17B10 WDR12 FGFR4 EHD1 CYFIP2 H3C14 H1-1 NCLN NUP160 SLC25A11 DRG1 H4C3 NUMA1 ERCC2 RAP2A FLNA ELOA METTL17 KPNB1 MKRN2 EIF4A1 KLF16 INCENP EEFSEC SLC25A18 ZNF346 EIF2A WDR33 TUFM SLC1A5 EPB41L3 VRK1 ALDH1B1 UBP1 PUF60 CXADR RTRAF RPL3 MRPL23 HADHB ATIC PHF6 PAXBP1 RAB9A LSM2 AP3D1 RBMXL2 RP9 LTV1 UBE2D3 TUBB6 MTF2 NUP93 PHGDH RPL22 DYNC1H1 PHF3 H2AC17 H3C7 CATSPERT KRT9 UTP20 CBX6 IRS4 SREK1IP1 MARK1 SLC25A3 H1-4 SFMBT2 SIRT6 H4C8 ZNF569 CIP2A NUP35 REXO4 RMI1 OSBPL6 TBCA KDM4D H4C5 HOXA10 PPIL4 SEMG2 KRT84 RAB6A MDK LIMA1 TCOF1 HRAS MID1 ASPM KDM6B SF3B4 NVL DNM2 CAT EXOSC6 NONO ACTB ZNF711 MRPS14 OTUD3 FBF1 TAOK1 POGZ MRGBP SRBD1 ISL2 FMNL2 RHOA H4C9 TUBA1C PRSS1 PDLIM7 RPL37A UBA5 EP400 TCEA1 COIL HNRNPUL2 CHTOP SMARCD2 CCN1 USP39 MCM7 FUS DNASE1L3 MARCKS MSH6 HNRNPR ZNF574 ZNF740 SEC13 H2BC3 RBFOX2 SPOUT1 DDX41 RPL13 ETF1 RPS25 SAP30BP HNRNPU HIC2 ISL1 NOL6 THPO TAF9 VAPB PAF1 DDX24 FAU CALM3 FOXC1 RPL26 KRT73 HBS1L DAZAP1 TAF3 YWHAE ADSL ZKSCAN4 KIFC1 FAM193B TUBB C2CD4C RNF2 DIMT1 GLYR1 CCDC124 KRT74 TIGD6 ZNF568 ABCF1 ZFHX4 TIAL1 SLC25A1 H2BC21 EZR CYFIP1 UQCRFS1 MEN1 NBN ZCCHC9 RGPD2 GTF2H3 NOC3L FAN1 ASS1 LCN1 ZNF292 ZNF609 GRWD1 SUN1 GTF2H2C_2 RGPD1 EBNA1BP2 RBM14 TEKT5 MCM4 H3C10 TEX15 CREM H2AJ KLF13 EIF1AX IK WDR13 MAD2L1BP LTF U2AF1 RPL23 DDX39B NUBPL HLTF SNRPA RFC5 MED23 SETX FGR EIF3D EIF2S3 FAHD1 BPTF TNIK NUP133 FLOT2 RAP1A CALM2 NSUN2 STT3A ZNF280C PES1 CTBP1 BCL11B RALY KRT1 DDX18 HDAC1 SAFB2 CDCA8 PLCH1 XAB2 PPP1CA H2AX CSTF1 DUSP14 TBPL2 RAB14 HOXD11 ARF5 RUVBL2 CCDC59 SORCS3 NOC2L CAAP1 DDX19A RPL23A KRT17 UIMC1 INTS7 HEATR1 TOMM40 CAND1 NFXL1 AP2A1 MTHFD1 ZNF646 FARSB THOC6 ZNF771 SRSF6 HCK PRPS2 ZC3HC1 H2AC8 HSPA1L UTP15 EIF2S2 YY1 ARID1A FSAF1 EED MRPL22 HOXB9 MINK1 ASTE1 EIF5A STRAP ATAD3B NCAPH S100A8 TBC1D10B MAP2K7 CDC27 YEATS4 GSDMA GNAI3 SP3 NEFM SPCS3 NUDT21 DHX29 SF3B3 BCORL1 PHF20L1 SNRPF H3-7 SRSF5 U2AF2 ATF1 HSPA1A ZC3H4 KRT82 UTP23 ATP8A2 TOP1MT PATZ1 HNRNPM RRP7A YES1 SNRPD3 TSPY3 ZNF146 UBAC2 BABAM1 TRRAP CENPE ZBTB48 NUP153 NEK7 TPT1 FARP1 PSMD2 SF3B2 RAB39A RPL26L1 CNBD2 MCM5 YEATS2 EFTUD2 CDK9 ZNF106 MAPT CCDC86 C1QB RNF20 ZNF24 H3C6 MRM3 ENY2 WDR5 BANF1 LMNB2 ZNF397 RPS3 INO80B RAB13 HSP90B1 MBD4 RPS6 AIFM1 NOB1 PIK3CB ZNF524 SMCHD1 ADAMTS1 RPL24 HBA1 SF3B6 RPL8 DNTTIP1 H1-5 AHDC1 VTI1A C1orf174 DIRAS2 CCT8 ATP5F1A CFAP20 LUC7L3 REX1BD DHX30 FXR2 HACL2 RBM10 RAB2B CREB1 ZNF250 RNF168 RPL4 VRK2 GTF2H2C EPB41 EIF1AY RAB6B EXOC4 RPL18 STEEP1 ABCC8 PLK1 RPL15 TTF1 RLF DKC1 ZNF644 SAP30 CFL1 DSG1 AURKAIP1 RPS19BP1 FGFR1 ZFC3H1 EZH2 RPL38 TARDBP USP42 PSMC2 CDCA2 MACROH2A2 SRSF3 KRT15 PARP2 RING1 TFB1M C3 DDX27 ZFP91 MYBBP1A ADAM29 ABT1 C3orf38 INTS2 CAPN1 RAP2C NUP188 AMY1A DHX33 RTCB TECR SETD2 TSPY4 BACC1 HNRNPAB ZBTB24 ART4 MORF4L2 MLH1 FLG PSMA4 DCLRE1A ARK2C RBM42 MAP7D3 PIGS CTSD MYH14 SNRPB2 HSD17B12 CLPX TMCC3 URB2 DPM1 TIA1 CCT6A BRPF1 ZBTB43 TRIM3 MAPK3 PPIL1 DHX34 FYN CENPVL2 ZFR ZBED5 JPH1 FBRS RCC2 TONSL H2AC14 FAM76B RRP1B TRIM28 PDS5A DNAJA2 SON MCM10 PINX1 TMEM33 MRPS15 NFX1 VCAN KDM2B EXOSC9 NEFL RBMX2 NUP205 HDGF CBX4 CC2D1A ALKBH5 DNAJA3 RPF2 YBX1 TSLIG3A DHX9 UTP3 RIOX2 ACAA1 EXOC1 MRPL16 YY1AP1 MRPL32 KLB CDKN2A RAB18 PPP1R10 NOL9 CAPZA2 MKI67 NOP56 BMS1 SIRT7 ESCO2
Column: elife-100248-data2.xlsx-NSP13_interacting_proteins-GENE

Genes (204): MYL6 PDS5B ZNF3 PDLIM7 NUP214 PARVB MAP2K7 LMNB2 SRP72 ARID2 ORC5 RFC5 SRSF3 DNAJA2 MTA1 CTBP1 WAPL SDF2 ADAR RFC4 MATR3 ETF1 RAD50 NTPCR MYL6B SSBP1 HNRNPA0 HLTF YWHAZ CCT7 THAP11 MTHFD1 DNM2 GTF3C1 ATP5MG DDX1 MTA2 SFXN1 DIS3 HNRNPH3 PRKDC PRDX6 DCTN5 RNF20 ILK MSH3 EEF1G DCAF7 LSM4 SNRPB2 XPO1 NOLC1 AHCY SNRPE SMC2 PDS5A CCT5 SNRPC RPS21 ALDH1B1 NR2F2 PATZ1 NEFL DNAJA3 DDX19A RPS25 PSMD4 EIF4A1 EIF2S2 EHD1 SERPINH1 CDK9 DYNC1H1 KHSRP DYNLL1 ACTL6A TUBB4B ENY2 DHX16 CSTF3 USP48 DUSP14 CPSF7 CFAP20 MDN1 RAB21 MLH1 RING1 TIMM23B CBX3 DYNC1LI1 RUVBL1 MCM7 ZKSCAN8 TTF2 BRAP RHOG EIF2S3 EED SNRNP40 ZC3H15 RBM4B NR2F1 SNRPF NBN CCT6A YWHAB CCT4 HDAC1 GATA4 NEFM EIF2D TUBB3 SLX9 PPIA ACTR3 SRRT YY2 DOT1L UBA5 HNRNPL DAZAP1 ZNF629 MYH10 EHD4 RBM14 ENO3 SMPD4 TOR1AIP1 EXOSC4 CCT2 CAMK2D CCT8 TSLIG3B CFL1 CDK1 HELLS ZNF146 ARF1 RTCA LMNA IRS4 GTF2I PLEC MAPK1 CSTF1 RANGAP1 NOC4L ZNF143 NUP98 RBFOX2 PHGDH DYNLRB1 USP7 ARHGEF2 DNAJA1 TECR TUBGCP2 SMARCD1 SRSF9 HDAC2 NUP153 CCT3 ARF3 MAPRE2 ENO1 COQ8A LIG3 DNAJC10 FEN1 CAND1 AP2A1 TBC1D10B AKAP8 YWHAH SDF2L1 CHEK1 TUBG2 TUBG1 RAD21 PSMA7 TRIM28 DNAJB11 DUSP11 ARF6 SFN AZGP1 RBM4 MYH9 EIF4A2 STX5 FLNA GTF3C5 AAAS TOP1MT TCERG1 NCLN WDR82 STAG2 ZNF121 TARDBP CTBP2 SMC3 YWHAQ
Column: elife-100248-data2.xlsx-Genes_SP_0_6-ZNF706

Genes (63): PHGDH TRIM28 MTA2 EED LMNA MCM7 SERPINH1 USP7 CDK9 NBN NR2F1 THAP11 RFC5 HELLS CDK1 ZNF143 YY2 WDR82 SSBP1 STAG2 MAP2K7 CHEK1 LMNB2 ZKSCAN8 TOP1MT ARID2 WAPL RAD21 PDS5B HLTF FEN1 TOR1AIP1 RAD50 HDAC1 PDS5A SMARCD1 CTBP2 CTBP1 ORC5 ZNF629 TIMM23B MSH3 MLH1 ZNF706 SMC2 MTA1 GATA4 MAPK1 ZNF3 LIG3 ACTL6A NR2F2 TTF2 RNF20 RFC4 XPO1 DOT1L PRKDC HDAC2 CBX3 GTF2I SMC3 RING1
Column: elife-100248-data3.xlsx-Protein_clusters-Cluster_1

Genes (47): EIF2S3 EIF2S2 DCAF7 RPS25 TUBB3 DNAJA2 ILK CCT4 SDF2L1 TUBB4B AKAP8 EIF4A1 YWHAH CCT7 CCT5 SDF2 ENO3 AHCY ARHGEF2 CAND1 EIF2D NOLC1 ETF1 EIF4A2 MTHFD1 DNAJC10 PRDX6 SLX9 EEF1G MAPRE2 PSMD4 PPIA DNAJA1 CCT2 CCT6A CCT8 ENO1 YWHAQ CFAP20 DNAJA3 ZC3H15 YWHAB CCT3 DNAJB11 RUVBL1 RPS21 PSMA7
Column: elife-100248-data3.xlsx-Protein_clusters-Cluster_2

Genes (39): RBM4 CSTF3 SNRPC MATR3 RBM4B MDN1 RBM14-RBM4 PATZ1 SRSF3 ENY2 BRAP SRRT NUP153 ADAR CPSF7 TARDBP HNRNPH3 DAZAP1 SNRPE SRSF9 RANGAP1 RBM14 LSM4 CSTF1 DHX16 SNRNP40 ALDH1B1 NUP98 HNRNPA0 RBFOX2 SNRPF NUP214 HNRNPL AAAS KHSRP TCERG1 SNRPB2 SMPD4 NCLN
Column: elife-100248-data3.xlsx-Protein_clusters-Cluster_3

Genes (13): MYL6 MYH9 FLNA MYL6B CFL1 YWHAZ MYH10 IRS4 PLEC ACTR3 SFN PDLIM7 PARVB
Column: elife-100248-data3.xlsx-Protein_clusters-Cluster_4

Genes (10): STX5 DYNC1H1 DYNLRB1 SFXN1 ARF1 DCTN5 DYNC1LI1 ARF3 USP48 DYNLL1
Column: elife-100248-data3.xlsx-Protein_clusters-Cluster_5

Genes (8): RAB21 DNM2 TBC1D10B EHD4 RHOG AP2A1 ARF6 EHD1
Column: elife-100248-data3.xlsx-Protein_clusters-Cluster_6

Genes (6): RTCA DDX1 NOC4L EXOSC4 DIS3 TSLIG3B
Column: elife-100248-data3.xlsx-Protein_clusters-Cluster_7

Paper: PMC12456957
